Paper: PMC11082681
Gene lists read by software from the paper's tables and supplementary files (Rummagene). Names were converted to human gene symbols, whatever the organism studied; row order is not kept.

Column: tcr-13-04-1936.nxml-Table_1-Gene
Genes (136): ATOH8, MBD2, PYGO2, TRAF2, WDR20, DAZAP2, MYL3, B4GALT5, PLIN2, RAC1, DEPDC1, NRBF2, IFNGR2, CFAP69, CMYA5, STK4, NAALAD2, ZNF331, CNBD2, CC2D2A, DLG2, PITPNM2, TMEM87B, TSEN15, ABCA8, CDC7, UGP2, UNG, MAP3K12, TMEM209, TM9SF2, IKBKG, SAMD4A, TMEM132A, MZF1, CCAR2, BCAN, PEG3, MRPL15, CRY2, EFEMP1, CRBN, HSPA4, SON, ANXA6, SPINT1, GP1BB, KANK3, ZBTB12, TMEM158, SAC3D1, C1QTNF1, THBS3, ARHGAP24, HFM1, NDEL1, SCAMP5, SRXN1, AP1M1, TCF19, HERC2, OXTR, SHC2, DMGDH, NMRK1, EXD3, LRRC27, SOX10, PNO1, VEGFA, ZIC2, IKZF3, CDK5RAP3, PSMB3, GTF2H3, POLE3, TRAF7, ASPM, CLIP4, LTC4S, E2F8, CCDC71, UACA, PRR15L, LMF1, SLC35A2, PPIL1, EDEM2, GTSE1, MET, LAMB3, TMEM81, DDR2, DEMA1, POLR1B, PFKFB4, ME3, YDJC, CDK10, ITPKC, TAP1, PDCL, TREM2, PDK4, CYB5A, FBLN1, DNAJB6, AKAP12, ERCC5, LEO1, BRI3BP, ARF3, NIF3L1, PID1, SYNE2, SPTBN1, ARHGAP10, STAT1, MOB1A, BRIP1, MICAL3, SNX1, LUC7L2, GRB2, NOP10, SLC35C1, CYP51A1, DNTTIP1, RNF31, PDP1, HERC1, RELB, MSANTD3, SLC35B3, ASPG, CD34

Column: tcr-13-04-1936.nxml-Table_2-Gene
Genes (15): DNAJB6, SOX10, VEGFA, SLC35C1, HERC1, MET, RAC1, SHC2, E2F8, ASPM, POLE3, HSPA4, BRIP1, DEPDC1, SLC35B3

Column: tcr-13-04-1936-supplementary.pdf-0-Unnamed_0
Genes (28): HERC1, ARHGAP24, LRRC27, UACA, RNF31, DMGDH, SHC2, ME3, CFAP69, ANXA6, PITPNM2, MZF1, SRXN1, ID1, SOX10, CYB5A, KANK3, DAZAP2, UGP2, EFEMP1, AKAP12, C1QTNF1, DNAJB6, HFM1, CCAR2, PLIN2, CRY2, MICAL3

Column: tcr-13-04-1936-supplementary.pdf-0-ID
Genes (28): PYGO2, HSPA4, OXTR, IKZF3, RAC1, E2F8, TAP1, POLR1B, PDP1, SPINT1, ITPKC, SLC35B3, SLC35C1, RELB, PFKFB4, TMEM81, ASPM, MRPL15, NRBF2, ZIC2, STK4, BRIP1, DEPDC1, BCAN, POLE3, B4GALT5, PRR15L, MSANTD3
